Gene lists read by software from the paper's tables and supplementary files (Rummagene). Names were converted to human gene symbols, whatever the organism studied; row order is not kept.

Genes (173): PLA2G2A, RARRES1, ZG16, CXCL14, ADH1B, COL1A2, FN1, SMTN, CREB3L3, TAGLN, RALGAPA2, ANPEP, CHGA, C1QB, IGFBP6, ACTG2, TXN, PHGR1, PDLIM1, IRF1, KRT8, MPEG1, CLU, GPX3, SLC40A1, MALL, CSF1R, FLNA, LMOD1, CYP2D6, CCL21, CCND3, TEAD1, ALDOB, MUC2, FABP6, FRY, RNASE1, ALPI, AKT3, MYH11, LGALS4, TPM1, HSPB1, COL14A1, VIP, DMBT1, MEP1A, NTS, ADIRF, PRAP1, SST, RBP2, SPARCL1, SYNM, GSTA1, SERPINA1, ACE2, REG1A, FDCSP, RTL8C, NAA10, MT-ND3, ABCG2, APOB, HLA-DPB1, ITLN1, PCK1, GLRX, REG4, IL32, AKAP12, DBI, CSRP1, ASPN, SI, SFRP1, MT-ND4L, SPINK4, ATE1, MYLK, SYNPO2, APOA1, HBA2, CDHR5, SMIM24, TFF3, TMED2, SELENOP, OGN, HTRA3, SOD3, DMPK, DSTN, FOCAD, CYP3A4, FNBP1, FAAP20, REG1B, CALD1, MTTP, APOC3, CCL19, GUSB, GUCA2A, CES2, MYL9, MAB21L2, PSMC3, ENPEP, DES, MAP2K6, ACE, DGAT1, HLA-DRA, TMSB4X, SEPTIN6, JCHAIN, TUBA1A, AOC1, MGAM, CXCL13, FABP1, CTSS, DCN, EPCAM, PAQR8, NPY, SGK1, PHLDB2, AGR2, APOE, MT-CO2, OLFM4, CFD, FBLN1, TSPAN8, ACTB, MFAP5, LYZ, CNN1, CDHR2, DPEP1, HBA1, MYO15B, CKB, FCGBP, STAU2, CLDN4, KRT19, NFKB2, ADAMDEC1, HLA-DPA1, CD52, SEL1L3, IFI27, SFRP2, FLNC, CLCA1, TPSB2, CYBRD1, MME, SLC25A5, LGALS3, DEFA5, ZBTB16, DEFA6, ATP1A1, C1QA, MOGS, TPM2, APOA4, PIGR
Column: supplementary_table_bbab466.xlsx-Table_S7-_CRC_SC-MEB_DEG-Stroma1

Genes (151): FABP1, COL1A1, KRT8, HLA-DRA, JCHAIN, CSRP1, ASPN, ACE2, DMPK, LUM, FBLN1, APOA4, ACTB, DCN, ENPEP, NFKB2, PCK1, ABCG2, CLDN4, MGP, MYH11, ALDOB, NPY, SERPINE2, MPEG1, PAQR8, FDCSP, RBP2, MYLK, C1QA, COL14A1, CCL21, ADAMDEC1, TPM1, GSTA1, APOB, TFF3, DSTN, COL1A2, FLNC, CYP3A4, REG1B, PHF20L1, MAB21L2, FLNA, TAGLN, SYNM, SRL, CALD1, ACE, MYL9, SGK1, TPM2, CREB3L3, GREM1, GUSB, CDHR2, RNASE1, CNN1, APOA1, SRPX, MMP9, MME, IFI27, ADH1B, DES, MT-ND4L, CD52, TMED2, ANPEP, IRF2BP2, ATE1, PHLDB2, CTSS, REG4, EPCAM, SPARC, AGR2, ACTG2, ALPI, CCND3, SERPINA1, CORO1A, LGALS3, HSPB1, DPEP1, C1QB, SELENOP, SFRP2, REG1A, GPX3, SI, SFRP1, CXCL13, CCDC80, CKB, CYBRD1, MALL, CFD, IL32, ITLN1, GPNMB, IL6ST, SLC4A7, VSIG4, PRAP1, IGFBP6, KRT19, OLFM4, CCL19, TGFBI, MUC2, INTS9, SPARCL1, DOK1, HLA-DPA1, SCD, MTTP, SLC25A5, GUCA2A, DMBT1, NTS, FABP6, FCGBP, AOC1, TSPAN8, SPINK4, ADIRF, LGALS4, HBB, LMOD1, SYNPO2, SMTN, THBS1, MGAM, SVEP1, SLC40A1, CES2, MAN1A1, ZG16, CLCA1, ATP1A1, AKAP12, PHGR1, APOC3, IRF1, RCN3, CHGA, OGN, SERINC5, AKAP7
Column: supplementary_table_bbab466.xlsx-Table_S7-_CRC_SC-MEB_DEG-Stroma2

Genes (119): HSPB1, CLCA1, DPT, LUM, ACE2, CCND3, LCP1, MUC2, ASH2L, ZG16, DMBT1, NPY, REG4, SERINC5, IRF2BP2, CYP3A4, FABP6, GREM1, IGFBP6, REG3A, ACE, GSN, GPX3, SRL, COL14A1, MTTP, CTSS, ENPEP, MGAM, GUCA2A, CALD1, YKT6, CCL19, PHGR1, CD52, SMTN, REG1B, DOK1, CASP7, COL1A1, EPCAM, ADH1B, RNASE1, TMED2, KRT8, PHLDB2, ABCG2, SI, LGALS3, NKD2, MYH11, OGN, ACTB, CORO1A, MME, JCHAIN, TGFBI, TSPAN8, AKAP7, TFF3, RBP2, APOA4, SYNPO2, ADAMDEC1, SFRP2, CNN1, NTS, DES, CREB3L3, ALDOB, ENTPD7, CCL21, CXCL13, ADIRF, ARMCX4, SVEP1, TPM2, ATP1A1, FLNA, FBN1, SYNM, FBLN1, SFRP1, APOC3, AKAP12, FCGBP, IRF1, TPM1, CYBRD1, DCN, CSRP1, MYL9, DSTN, DNASE1L1, SERPINA1, COL1A2, LGALS4, MYLK, CES2, KRT19, CKB, APOA1, MMP9, SELENOP, FLNC, FDCSP, MACC1, MPEG1, LMOD1, FABP1, ANPEP, TOMM20, MGP, TAGLN, CFD, INTS9, ACTG2, HBB, CCDC80
Column: supplementary_table_bbab466.xlsx-Table_S7-_CRC_SC-MEB_DEG-Muscle

Genes (84): LYZ, GREM1, SERINC5, DPT, COL1A1, PCOLCE2, COL1A2, PLA2G2A, GPX2, REG1B, FABP6, CYP2D6, PRUNE1, FDCSP, MACC1, SELENOP, ARHGAP32, ITLN2, UST, YKT6, MGP, MT-ATP6, FBLN1, CCND3, P2RY13, TGFBI, SFRP2, COL14A1, DCN, NPY, MPLKIP, CFTR, CCL21, DEFA5, MED26, SRL, HLA-F, SCGN, CCL18, LCP1, HBB, TWSG1, VIP, DES, OGN, CXCL13, PLXNA1, NKD2, ARMCX4, GPX3, SCD, CCNC, CORO1A, DEFA6, VMA22, REG3A, DOK1, SAMD5, PTPRC, PABPC4, GSN, ACE2, MT-CO2, ALDOB, SOD3, KRT8, MT-ND3, INTS9, CNPY2, ASH2L, REXO2, ABHD13, MT-CO1, PON2, AKAP7, PGM2L1, IGFBP6, CEACAM5, STAG2, CCL19, EARS2, MMRN1, MMD, NGFR
Column: supplementary_table_bbab466.xlsx-Table_S7-_CRC_SC-MEB_DEG-Epithelial1

Genes (133): ARMCX4, CEP162, VEGFD, COL1A1, CXCL12, NBPF14, OXER1, MTTP, PLXNA1, GSDME, PCDH9, COL1A2, WSCD1, P2RY13, CCNC, ASH2L, MMD, WDR75, PDGFRL, MAN1A1, SOD3, CLEC3B, GSN, HBB, PLA2G2A, CNPY2, CDC23, INTS9, ELP1, SGCD, SAMD5, ALDOB, NKD2, FBLN1, MPLKIP, FLNC, DIPK1A, SRPX, AKAP7, LRCH3, SPARC, SFRP2, GPX3, TUBA1A, ARHGAP32, PGM2L1, GLRX, PDGFRA, TPM2, NREP, SRL, DEFA5, REG1B, HLA-F, NOVA1, SELENOP, TAC1, USP19, SDSL, PON2, NPY, SCGN, LY6E, SPTB, GNG12, FDCSP, CD86, ODR4, CCND3, OGN, MMP23B, TMEM119, FN1, HSPB1, ITLN2, CORO1A, NGFR, CYP2D6, MGP, TNXB, CCL21, GPX2, ACTA2, REG3A, PRUNE1, KCNK6, SYNM, DEFA6, FBN1, PCOLCE2, COL9A3, IGFBP6, CKB, NSUN6, SDC2, CFTR, EARS2, MSR1, VPS33A, ALOX5, MT-ND4L, MCUB, LYZ, DPT, SUMF2, CFD, LCP1, FIBIN, IKBKG, EXOSC7, MME, RAB40B, MT-CO1, SERINC5, TMEM138, MACC1, ADAMTSL3, GPM6A, DCN, CEACAM5, MFAP4, TMED2, MED26, MT-CO2, CCL19, DOK1, MT-ATP6, PI16, CD248, MT-ND3, PTPRC, NUP35, ABHD13
Column: supplementary_table_bbab466.xlsx-Table_S7-_CRC_SC-MEB_DEG-Epithelial2

Genes (88): MT-CO1, ACE2, MYLK, COL1A2, SFRP2, MED26, HBB, CEACAM5, PPP2R5A, KRT19, APOC3, COL1A1, CYP3A4, SRL, MT-ND3, CCL21, CCL19, SLC25A5, CES2, HLA-F, ADIRF, CASP7, MME, ARHGAP32, MYH11, MMP9, MMRN1, SYNPO2, DEFA6, INTS9, ITLN2, CD37, LCP1, CNPY2, FABP6, CXCL13, COL14A1, GPX3, DPT, JCHAIN, SELENOP, PTPRC, TMEM138, REG1B, VMA22, GSN, CCND3, DES, CD52, DEFA5, PHLDB2, PGM2L1, MYL9, MACC1, MTTP, OGN, NKD2, REG3A, LGALS3, ENTPD7, GREM1, NPY, SCD, SFRP1, DOK1, ALDOB, FBLN1, EARS2, YKT6, CORO1A, LUM, DMBT1, AKAP7, NTS, SERINC5, RNASE1, IGFBP6, FLNA, VIP, MPLKIP, DCN, MGP, MT-ATP6, KRT8, CFTR, GPX2, FDCSP, ASH2L
Column: supplementary_table_bbab466.xlsx-Table_S7-_CRC_SC-MEB_DEG-Immune1

Genes (125): DCN, GPX3, NBPF14, PLA2G2A, GNG12, MME, MT-ATP6, MED26, FBLN1, SERINC5, IKBKG, VEGFD, PCOLCE2, FDCSP, SOD3, GLRX, CXCL12, GSN, CDC23, OXER1, MMP23B, NKD2, RNASE1, TMEM138, MTTP, EXOSC7, GSDME, ACTA2, PLXNA1, SDSL, PTPRC, SAMD5, ITLN2, ARMCX4, DIPK1A, IGFBP6, GPM6A, ARHGAP32, CEP162, CYP2D6, COL1A1, USP19, SRPX, WSCD1, MMRN1, P2RY13, CEACAM5, CKB, TAC1, NUP35, IRF2BP2, LRCH3, PGM2L1, SCGN, ASH2L, DOK1, TCF21, MPLKIP, SELENOP, REG1B, ACE2, ODR4, AKAP7, MAN1A1, FBN1, DPT, CFTR, INTS9, NREP, HBB, HSPB1, MACC1, WDR75, CD248, CD86, KCNK6, VPS33A, NPY, COL1A2, SUMF2, RYK, DEFA6, NOVA1, CFD, CCND3, SFRP2, MT-CO1, PON2, LCP1, MGP, CCL19, MMD, ALDOB, SGCD, MSR1, LYZ, PRUNE1, SDC2, TMEM119, SPARC, REG3A, TMEM165, SPTB, TUBA1A, GNPTG, NGFR, SRL, CCL21, ABHD13, FN1, MT-ND4L, OGN, EARS2, CORO1A, NSUN6, DEFA5, GPX2, CCNC, MT-ND3, CLEC3B, PI16, RAB40B, MT-CO2, CNPY2, FLNC
Column: supplementary_table_bbab466.xlsx-Table_S7-_CRC_SC-MEB_DEG-Immune2

Genes (76): MT-CO2, TMEM138, A2M, KRT8, REXO2, CYP2D6, SFRP1, DEFA6, MMRN1, LUM, UST, LCP1, SAMD5, CYP3A4, YKT6, REG1B, CCNC, CCL21, SFRP2, SERINC5, DOK1, DPT, PGM2L1, DCN, CXCL13, MGP, MMP9, MPLKIP, COL1A2, FBLN1, IRF2BP2, FDCSP, INTS9, OGN, ITLN2, MED26, FABP6, SELENOP, MACC1, AKAP7, NPY, EARS2, CORO1A, ACE2, PRUNE1, NKD2, GPX3, CFTR, VMA22, ALDOB, REG3A, P2RY13, CEACAM5, CCND3, COL14A1, MYH11, COL1A1, MT-ND3, PTPRC, ARHGAP32, IGFBP6, ASH2L, CCL19, MT-ATP6, VIP, NTS, PHLDB2, DEFA5, MT-CO1, GSN, STAG2, SOD3, SLC25A5, SRL, DES, HLA-F
Column: supplementary_table_bbab466.xlsx-Table_S7-_CRC_SC-MEB_DEG-Immune3

Genes (86): ENTPD7, UST, DPT, COL1A1, DEFA6, GREM1, ARHGAP32, LCP1, MGP, AKAP7, CCL19, ASH2L, LGALS3, NKD2, TOMM20, EARS2, CORO1A, CNPY2, PPP2R5A, APOC3, ACE2, MME, MMRN1, CES2, CEACAM5, PHLDB2, FABP6, VIP, MT-ATP6, MT-CO1, SCD, SOD3, CCND3, SERINC5, GSN, MYH11, DCN, COL1A2, KRT8, INTS9, NTS, OGN, MED26, SELENOP, MYL9, MMP9, SLC25A5, MACC1, DES, CFTR, YKT6, FDCSP, GPX3, SFRP2, CASP7, NPY, VMA22, PTPRC, PGM2L1, HLA-F, MT-ND3, IGFBP6, DEFA5, CXCL13, DOK1, SYNPO2, GPX2, SRL, FBLN1, REG1B, TMEM138, MPLKIP, JCHAIN, CD37, CYP3A4, RNF7, SAMD5, CCL21, DMBT1, RNASE1, ITLN2, REG3A, PCOLCE2, SFRP1, FLNA, ALDOB
Column: supplementary_table_bbab466.xlsx-Table_S8_-_CRC_BayesSpace_DEG-Stroma1

Genes (198): IRF9, ABHD2, MALL, MRFAP1, ANPEP, IL32, FNBP1, C1QB, ACE, SFRP2, HLA-DPA1, ELOA, CXCL14, MYH11, MYL9, CLDN4, MGAM, GUCA2A, HSPB1, LIMD2, LGALS3, TXN, AOC1, NFKB2, MTTP, MT-ND3, PIGR, MIS12, DMPK, CPQ, SCAMP5, NR2F2, MYO15B, CREB3L3, DPEP1, CLCA1, FN1, CKB, TPM2, PHGR1, MACF1, PSMC5, ACE2, DSTN, LMOD1, CYP3A4, RBP2, HLA-DRA, ELAPOR1, SEL1L3, HLA-DPB1, TPSB2, HBA2, GLRX, FLNC, DAB2, TESK1, RARRES1, MYLK, TAGLN, OLFM4, CHGA, C1QA, CCND3, C3orf38, FRY, RTL8C, RNASE1, PRAP1, REG4, SECTM1, TAC1, TPM1, CDHR5, ASPN, MPEG1, NTS, ATP1A1, TFF3, HBA1, SOD3, IFI27, FDCSP, CYBRD1, MME, FBXO11, REG1A, DEFA6, PCK1, APOA1, CCL19, ADCY4, SYNPO2, AKAP12, APOA4, MUC2, ALPI, HTRA3, GUSB, CALD1, HSPA1A, GSN, CNN1, TENT5A, ADH1B, LAMA4, GSTA1, FCGBP, EPCAM, CES2, SST, DES, CYP2D6, CLMP, APOB, FLNA, DEFA5, SEPTIN6, PDLIM1, SMIM24, SI, CFD, SPINK4, SLC25A5, MGP, NUP133, DGAT1, DBI, HLA-DQB1, ABI3BP, GOLGA8A, GREM2, APOC3, FABP6, PEMT, KRT19, A2M, SERPINA1, ACTG2, MT-ND4L, ADIRF, JCHAIN, MAB21L2, CTSS, FABP1, NAA10, PRR5, CDHR2, TMSB4X, DCN, MAN1A1, SMTN, TIMP3, HLA-DRB5, TMED2, IRF1, CXCL13, C7, RNF152, MEP1A, STAU2, ADAMDEC1, ACTB, PCOLCE2, TUBA1A, DMBT1, SGK1, CPED1, ABCG2, LYZ, CNTNAP3B, NACC2, ZG16, TEAD1, LGALS4, LGMN, CSRP1, ITLN1, TPD52, DDR2, AGR2, KRT8, CD163L1, IGFBP5, TSPAN8, LRPAP1, COL1A2, SLC40A1, SELENOP, SYNM, ALDOB, XPNPEP2, KANSL3, TGFBR1, ENPEP, SPARCL1, ZBTB16, PAQR8
Column: supplementary_table_bbab466.xlsx-Table_S8_-_CRC_BayesSpace_DEG-Stroma2

Genes (148): ADAMDEC1, SERPINA1, TPM2, HSPB1, DSTN, IRF2BP2, CDHR2, NFKB2, NTS, RCN3, TMED2, ACTG2, MYL9, CCND3, AOC1, CXCL13, CFD, HBB, FABP1, SI, ACTB, MALL, EPCAM, PRAP1, ADIRF, CD52, SELENOP, SMIM24, FLNA, AKAP7, MMP9, NPY, OLFM4, ITLN1, CALD1, MPEG1, CORO1A, TFF3, ATP1A1, SLC25A5, FBN1, GPNMB, TAGLN, OGN, AKAP12, ACE2, CLCA1, SLC40A1, PIGR, FBLN1, TPM1, MAN1A1, REG1A, FCGBP, SERINC5, FABP6, DCN, SPARCL1, MGAM, C1QA, ALPI, DES, CNN1, IFI27, SYNPO2, IGFBP6, LMOD1, C1QB, DPEP1, REG1B, MAB21L2, GREM1, CKB, CCL21, DMPK, SFRP1, APOA4, ENPEP, GPX3, ALDOB, RBP2, IRF1, LUM, GUSB, ANPEP, SYNM, MME, SGK1, REG4, ATE1, CREB3L3, CYP3A4, MYH11, ZG16, FDCSP, ABCG2, MTTP, MEP1A, COL1A1, MGP, GUCA2A, RNASE1, ACE, CCL19, FLNC, AGR2, APOB, COL14A1, MUC2, SFRP2, LGALS4, GSTA1, COL1A2, NKD2, KRT19, SMTN, ADH1B, KRT8, CHGA, HLA-DRA, CSRP1, DOK1, THBS1, PHGR1, SVEP1, DMBT1, PHLDB2, APOA1, CYBRD1, SCD, APOC3, INTS9, PHF20L1, PAQR8, JCHAIN, PCK1, CES2, SPINK4, MACC1, SRL, CLDN4, CTSS, HLA-DPA1, TSPAN8, SLC4A7, LGALS3, MT-ND4L, MYLK
Column: supplementary_table_bbab466.xlsx-Table_S8_-_CRC_BayesSpace_DEG-Muscle

Genes (91): NPY, CORO1A, GPX3, INTS9, AKAP7, DPT, COL1A1, COL1A2, MACC1, PGM2L1, SFRP2, MT-CO2, MT-ND3, DEFA6, CXCL13, ASH2L, NKD2, VIP, PRUNE1, MPLKIP, YKT6, CFTR, PABPC4, SOD3, EARS2, CNPY2, CCL19, MT-CO1, MMD, DCN, CEACAM5, ACE2, MRPS23, SCGN, FABP6, CCL18, DOK1, HLA-F, SELENOP, DES, UST, NGFR, SRL, STAG2, ITLN2, LUM, VEGFD, GPX2, HBB, FBLN1, REG1B, SLC25A5, ARHGAP32, CCL21, CLEC3B, P2RY13, CCNC, TWSG1, GSN, CFD, SFRP1, NTS, OGN, LCP1, MAN1A1, VMA22, SAMD5, MED26, PLXNA1, CCND3, VGLL4, DEFA5, ALDOB, SCD, PHLDB2, IGFBP6, COL14A1, MMRN1, KRT8, RNASE1, SPARC, PCOLCE2, SERINC5, MT-ATP6, MYH11, GREM1, CYP2D6, FDCSP, MGP, REG3A, REXO2
Column: supplementary_table_bbab466.xlsx-Table_S8_-_CRC_BayesSpace_DEG-Epithelial1

Genes (212): SPTB, ABHD13, GSN, GNPTG, TGFBI, ADAMTSL3, PDGFRL, TOMM20, TERF2IP, HBA2, NPY, CD248, RAB40B, FN1, IGF2R, WSCD1, INTS9, LRRN4CL, FAM114A1, RPRD2, RASEF, DIPK1A, SETDB2, GPX2, MGP, P2RY13, FBN1, PCDH9, DHCR7, CYP2D6, APOA4, CTR9, ASH2L, EHBP1, CCDC28A, SOD3, IRF2BP2, CD27, SFRP2, LIG1, PLA2G2A, GLUL, SGCD, ACTG2, ITLN2, YKT6, PSMB9, CDHR2, ALDOB, DPT, NUP35, CLEC3B, RNASE1, MT-ATP6, MARCO, LY6E, SCGN, FIBIN, CNPY2, LRCH3, MED26, TNXB, HLA-F, SRL, SYNM, MACC1, CEACAM5, ICAM1, OGN, STAT5A, LATS2, GLRX, NCAPD3, CD86, CDC23, WWP1, DCN, CORO7, DEFA5, HNMT, KCTD18, MAN1A1, SERINC5, MAPK8IP1, NDUFAF4, PCOLCE2, IGFBP6, SAMD5, ARHGAP32, REG3A, PPL, GSDME, PRSS2, TIMP1, NIPSNAP3B, TMED2, WDR75, SDC2, CCNQ, NGFR, MT-CO2, HSPB1, COL1A1, AKT3, DCP1A, ALOX5, OXER1, HBB, LCP1, VCAN, VIP, EXOSC7, SDSL, VPS33A, CCL19, TUBA1A, DOK1, CCNC, EFNA5, TPM1, C1QTNF4, CORO1A, JUNB, FBLN1, FDCSP, LYZ, NREP, ELP1, TMEM165, CEP162, CALD1, IKBKG, NBPF14, RPAP2, ZNF641, GPM6A, PGM2L1, USP19, GANC, TCAF1, TMEM138, TPM2, SELENOP, FAM135A, ZDHHC14, SUMF2, REG1B, SLC30A4, FLNC, HBA1, SPARC, TIMP3, PI16, PTPRC, TAC1, CREB3, PON2, ACTA2, CHAC2, EARS2, CKB, APOC3, NKD2, MMD, ARMCX4, PHLDA2, PDGFRB, TAGLN, MT-CO1, CCL21, MMRN1, PRUNE1, KCNK6, COL1A2, SCG3, WBP4, SST, MRPS23, CCDC80, SRPX, CNN1, GYPC, CFTR, TWSG1, TMEM119, COL9A3, DSTN, DEFA6, NSUN6, ODR4, MT-ND3, CFAP69, PLXNA1, NOVA1, ITGA11, MFAP4, FMNL2, SAP25, GPX3, MCUB, MT-ND4L, CFD, GNG12, VEGFD, PAK2, AKAP7, S100B, CXCL12, PLCG2, BTN3A3, LAMTOR3, RYK
Column: supplementary_table_bbab466.xlsx-Table_S8_-_CRC_BayesSpace_DEG-Epithelial2

Genes (85): SELENOP, MPLKIP, OGN, MT-ATP6, FBLN1, INTS9, CCND3, SCGN, REG3A, CCNC, REXO2, UST, CFD, AKAP7, NKD2, DPT, GPX2, MT-CO1, NPY, HLA-F, STAG2, RNASE1, SFRP2, MACC1, CCL19, MME, IGFBP6, VMA22, SVEP1, LCP1, SFRP1, MMP9, SLC25A5, GPX3, CXCL13, DOK1, GSN, EARS2, DES, SERINC5, DEFA6, ALDOB, PGM2L1, CORO1A, SAMD5, FDCSP, YKT6, MT-CO2, DEFA5, MYH11, ACE2, CCL21, SRL, VEGFD, MMRN1, CYP3A4, KRT8, A2M, MED26, FABP6, ASH2L, MT-ND3, COL1A1, P2RY13, LUM, COL14A1, LYZ, DCN, MGP, IRF2BP2, ARHGAP32, CEACAM5, ITLN2, REG1B, PCOLCE2, SOD3, PRUNE1, COL1A2, CYP2D6, VIP, TMEM138, MRPS23, NTS, PHLDB2, CFTR
Column: supplementary_table_bbab466.xlsx-Table_S8_-_CRC_BayesSpace_DEG-Immune1

Genes (201): MGP, CALD1, FDCSP, GPX3, SELENOP, LY6E, ADAMTSL3, PCDH9, REG1B, CD248, CXCL12, DEFA6, GPX2, SCGN, ODR4, SRL, EARS2, PGM2L1, MAPK8IP1, MRPS23, INTS9, SFRP2, MAN1A1, ALOX5, BTN3A3, TAGLN, MFAP4, GNG12, ACTG2, CEP162, CCL19, EFNA5, TMEM119, LCP1, CORO7, CCL21, CFAP69, WDR75, TIMP1, RYK, STAT5A, COL1A1, MT-CO2, IRF2BP2, ABHD13, NTS, WWP1, PTPRC, SAMD5, MCUB, S100B, CCDC28A, RPRD2, SDC2, SDSL, LRCH3, ZDHHC14, PPL, VPS33A, CKB, ITLN2, TCAF1, NPY, PI16, APOC3, JUNB, KCNK6, MMRN1, DOK1, DIPK1A, CD86, CFD, GLRX, FAM114A1, MPLKIP, HNMT, CFTR, GSDME, YKT6, TPM1, REG3A, FBN1, CCNC, SGCD, GPM6A, NCAPD3, PAK2, NUP35, GSN, NBPF14, LAMTOR3, PHLDA2, TAC1, EXOSC7, OGN, NSUN6, FAM135A, DCP1A, LATS2, PON2, WSCD1, OXER1, RNASE1, CLEC3B, HBB, NREP, CDC23, PCOLCE2, FBLN1, SLC30A4, MACC1, HLA-F, TNXB, APOA4, GNPTG, ELP1, C1QTNF4, ALDOB, AKT3, LRRN4CL, DEFA5, NIPSNAP3B, DSTN, MT-ATP6, VEGFD, CYP2D6, TMEM138, EHBP1, ITGA11, MT-CO1, SYNM, LYZ, DCN, MARCO, ARMCX4, CHAC2, PLA2G2A, RHOQ, PRUNE1, MED26, FMNL2, USP19, IKBKG, NOVA1, DPT, SERINC5, ACTA2, GYPC, SETDB2, SAP25, PRSS2, FN1, WBP4, PLXNA1, CD27, FIBIN, AKAP7, IGF2R, TMEM165, MT-ND3, TUBA1A, IGFBP6, HSPB1, SUMF2, TMED2, FLNC, HBA1, LIG1, CREB3, RASEF, TIMP3, SPTB, PLCG2, TOMM20, P2RY13, VCAN, SOD3, CORO1A, CTR9, ARHGAP32, TWSG1, NGFR, CNN1, COL1A2, MT-ND4L, DHCR7, RAB40B, CNPY2, CEACAM5, MMD, CCNQ, PSMB9, NKD2, PDGFRB, TGFBI, COL9A3, GANC, HBA2, TPM2, ASH2L, PDGFRL
Column: supplementary_table_bbab466.xlsx-Table_S8_-_CRC_BayesSpace_DEG-Immune2

Genes (336): PHKB, LATS2, MMP23B, C3orf38, SMIM30, NSUN6, IL6ST, RARRES1, CLEC3B, SDC2, IGF2R, TPPP3, GSN, POLR1H, FAM114A1, MRC2, GPX3, PTPRU, TIMP3, ARPP19, RPRD2, SYNPO2, ARIH1, SPTBN1, ENG, REG3A, TARDBP, PI16, EFEMP1, HSPB1, RPAP2, MFAP4, ICAM1, ACTG2, EARS2, CKB, ADH1B, CXCL14, ADPRH, REG1B, PLXNA1, HNMT, CDC23, CCL14, MYH11, AGPAT1, SAP25, COL3A1, PKNOX2, C16orf89, LYZ, TMEM138, WWP1, GLRX, SIRPA, WDR75, USP19, REXO2, TP53, CCNQ, CLEC11A, WSCD1, DCLK1, PLAT, IGFBP6, CHAC2, PON2, TIMP2, CALY, SRL, NUP35, ITLN2, OLFM1, APOC3, SGCD, EXOSC7, ENTPD7, ZNF641, ITGA11, PUM3, MSR1, PCOLCE2, CEP162, FMNL1, PDGFRB, GSPT2, SETDB2, FBXL7, OLFM4, RASEF, DCP1A, CORO1A, IRF2BP2, CFAP69, GLUL, PSMB9, S100B, HSD17B14, COL9A3, EFNA5, GPX2, MT-ND3, PRSS2, RGP1, NGFR, DSTN, SPTB, FBLN1, PXDC1, MACC1, VCAN, PDGFRA, S100A4, RPF2, BCL7B, MT-CO2, RGS3, CCN1, LTB4R, SCGN, PLCG2, FN1, RNF7, CCDC28A, CD27, DORIP1, ADAMTSL3, SPARC, PID1, MYL9, SFRP2, NKD2, FAT4, HEG1, GNAO1, CEACAM5, TFDP1, CCL19, SERINC5, OGN, LTBP4, BTN3A3, MGP, BGN, CMA1, RSPO3, FMNL2, EHBP1, TNXB, AP1AR, DHCR7, GNPTG, IKBKG, KCTD18, HBB, PHLDA2, C1QTNF4, TPSB2, MFAP5, TAGLN, TCEAL9, SDSL, MT-ND4L, HBA1, PLRG1, CORO7, P2RY13, RYK, UST, TAC1, CDK7, SHISA3, CALD1, RNASE1, CCNC, NHS, ZBTB16, FIBIN, CCL21, CHD9, MIS12, VIM, PDGFRL, JUNB, CXCL12, MRPS23, DDR2, DEFA6, TGFBI, COL14A1, AKAP7, WBP4, HLA-F, LIMD1, ATRAID, VIP, PDE4D, MMD, FLII, ZNF274, HBA2, CD14, VKORC1, LRP1, PTPRZ1, TOMM20, FOLR2, C7, CNN1, NPY, ABL1, SST, LAMTOR3, ABHD13, LIG1, PAIP1, TNFSF13B, OLFML3, CSGALNACT1, ITGAM, PLAC9, ECM1, ELP1, SLC43A3, INTS9, SRPX, NDUFAF4, BICC1, GPNMB, SUMF2, PGM2L1, PLA2G2A, C5AR1, STAT5A, MARCO, FAM204A, ARMCX4, C1QA, LRRN4CL, DCN, SOD3, PRUNE1, ASH2L, FSTL1, SCD, NIPSNAP3B, CYP4B1, GANC, MCUB, OXER1, PTPRC, VPS33A, COL1A2, KCNK6, MAPK8IP1, CD86, MT-ATP6, F10, SLPI, PPIL4, S1PR2, AKT3, SETD7, TWSG1, RTL8C, FLNC, CFTR, ADCY4, CCNG2, COL1A1, MFAP2, ARHGAP32, PCOLCE, ALOX5, TPM2, CHKA, CFD, ODR4, ABCA6, LRCH3, AMT, TPM1, CREB3, IGFBP5, PCDH9, SAMD5, C1S, TMEM119, MT-CO1, SH3BP5, GRAMD1A, SCG3, SERPING1, PPP2R5A, DPT, TCAF1, IGF1, MAN1A1, EIF3E, SLC39A3, C1QTNF2, LCP1, OLFML1, NREP, GYPC, TUBA1A, VEGFD, SELENOP, RAB40B, NIBAN2, NPC2, SERPINE2, DES, EXOC5, CCDC80, TIMP1, LUM, GPM6A, DEFA5, NAV1, NCAPD3, CYP2D6, GSDME, NOVA1, DIPK1A, DOK1, PPL, NBPF14, PAK2, VPS37A, COL6A3, REG1A, MED26, FBN1, FBXO6, SYNM
Column: supplementary_table_bbab466.xlsx-Table_S8_-_CRC_BayesSpace_DEG-Immune3

Paper: PMC8690176
